Source: Rummagene, which extracts columns of genes from supplementary tables. Genes are given as human symbols even where the study used another organism, and not in the table's order.

Genes (27): CXCL2 CCL1 CXCL13 CCL19 CCL2 CXCL9 CCL25 CCL15 CCL11 CXCL16 CX3CL1 IL6 CCL7 CCL21 CXCL1 IL4 CCL27 CCL17 CCL26 CCL20 CXCL6 CXCL12 MIF IL2 IL10 CXCL5 CCL24
Column: oncotarget-07-11913.nxml--Cytokines
Caption: population had higher serum levels of IL-4 and IL-8 coupled with lower levels of CXCL**1**  Cytokine levels in the plasmaMeanCCL1CCL11CCL15CCL17CCL19CCL20CCL21CCL24CCL25CCL26CCL27CX3CL1CXCL1CXCL12CXCL13CXCL16CXCL2CXCL5CXCL6GM-CSFIFN gammaIL-10IL-16IL-1BetaIL-2IL-4IL-6IL-8IP10ITACMCP1MCP2MCP3MCP4MDCMIFMIGMIP1alphaMPIF1TNF Alpha

Paper: PMC4914258
